Source: Rummagene, which extracts columns of genes from supplementary tables. Genes are given as human symbols even where the study used another organism, and not in the table's order.

Genes (223): SPP1, IL17RD, SRP19, CARD6, STK17A, SH2B3, GRAMD1C, PPM1D, MPPE1, FOXQ1, PPFIBP1, IFI6, ARHGAP24, ZC3HAV1, C11orf96, PTPRK, BST1, NOL4L, ANGPTL4, NBPF1, IER5, LAMP3, ZNF711, HLA-B, NCF2, USP18, SLC30A1, EPSTI1, USP36, SLC7A6, TET1, SNAI2, ARHGAP27, SERPINF1, IFIH1, MYO6, WDR4, ZFAND2A, HIPK2, CTNNBIP1, MXD1, CHST1, CNIH3, CLMN, IFI44, TBXAS1, DNER, ZNF114, IVNS1ABP, PHLDA1, SPAG1, CA2, MEGF6, TMEM45A, UACA, GEMIN8, SDCCAG8, DUSP1, TXNRD2, LETM2, FAS, TRNP1, ARID3B, MRPS25, CSRP1, PAK3, RAC1, SLC39A8, DDX60, C11orf87, PTPRN2, SAT1, NES, FREM2, KRT8, TMEM158, NETO2, LMNB2, FAM13B, NHSL1, SNX10, MAGI2, EPHB1, GATA6, H2AC11, H4C1, COL5A2, AVPI1, DOCK9, PARD3, FBN1, PINK1, ATP6V0A2, SNRK, SRPX, CHURC1, SLC1A4, PPP1R3C, FRMD4A, PHLDB2, TFPI2, SFRP1, METTL9, SERPINB8, IL10RA, ARHGEF3, IFIT2, HERC6, ADRB2, CD24, PTPRR, DDIT3, CST6, CRISPLD2, ELOVL2, ANKRD1, GIT2, CSGALNACT1, H6PD, FMN1, SGK1, DST, COL4A1, RFX2, TUBA4A, CH25H, TUFT1, CDKN1C, CCNA1, MAP1LC3B, MEDAG, TFPI, TNFRSF11B, COL13A1, FAM24B, GPRC5A, CXCR4, ASS1, TRIL, NCAPG, PREX1, TNFAIP3, RDH10, S100P, STC2, PLK2, ZNF800, CAPRIN1, ANGPT2, ABTB3, ADRB1, IGFBP1, HTRA3, TMTC1, WWTR1, RBMS2, SPHK1, TOP1, BORCS7, FAM53A, TWIST2, CLGN, FABP4, GOSR2, MYADM, LHX1, ID2, HERC5, JUP, GLIS3, FBLIM1, SLC4A7, SDC2, MMP14, RASSF1, CALML4, GADD45B, EDN1, MTUS1, CYCS, TGM2, KLHL21, RTN4, FLRT3, MMP2, AGR2, APOBEC3F, IRS2, CMPK2, PLAT, ISG15, LTB, HOXB8, TBC1D2, ST6GAL2, AGTR1, FNBP1, ATF3, NALF1, APOBEC3G, SORBS2, ACVR2A, LRP8, FBXO36, TFB1M, IRF1, CTH, MCOLN3, HHAT, SPRED1, ANKH, PCID2, RIGI, TM4SF18, IFIT3, C9orf72, ABCA10, IFIT1, DAGLB, NTN4, MAX, MLF1, CACNA1A
Column: mmc2.xlsx-Sheet1-Supplemental_tables
Caption: Following overlay analysis, approximately 273 genes were found and then clustered (Figure 5A and **Table S1**)  Table S1. List of Commonly Differentially Expressed Genes in KLF4-Overexpressing and ADR-Treated KHOS/NP Cells, Related to Figure 5

Paper: PMC5470096
